Source: Rummagene, which extracts columns of genes from supplementary tables. Genes are given as human symbols even where the study used another organism, and not in the table's order.

Genes (132): CD164, FAS, IL12A, DUSP6, NEFL, CFI, CCRL2, CDK1, CXCL8, ITGA2, VEGFC, ANXA1, C8A, FN1, CXCL10, TREM1, CLU, FCGR1A, ALCAM, MAP3K1, CD63, TLR2, INPP5D, PVR, PTPRC, FCER1G, C1R, ICAM4, CCL5, IFIT2, C8G, PDGFC, TXNIP, KIT, LCK, TNFSF13B, ISG15, CEACAM1, C1QB, RIPK2, IL15RA, PDCD1LG2, TLR4, SPP1, IFI16, NFATC2, F12, S100A7, TNFSF10, COL3A1, CCND3, PSMB8, LIF, MCAM, POU2AF1, IL2RB, IL18R1, TNFRSF11A, THBD, PDGFRB, IL18, IL13RA2, CEACAM6, CCL19, MNX1, BID, CD55, LY96, LAMP2, C4BPA, STAT2, PSMB9, HSD11B1, CTAG1B, MRC1, ADA, CCR7, C9, LAG3, TLR3, CD274, CASP10, TLR7, ENG, THBS1, CD58, CXCR4, MAP4K2, CCL13, CD46, NOD2, TFEB, TRAF6, CCL26, PBK, NCF4, TNFRSF1A, CTSS, CCL15, CD53, STAT4, ITK, C8B, CCR5, CLEC4A, PSMB10, IL10RA, TREM2, C1QA, HLA-DPA1, ITGA5, PYCARD, IL6R, MPPED1, ENTPD1, PPARG, DPP4, C1S, ARG1, LTK, CASP1, DUSP4, CYLD, APOE, IFNAR1, IFIT1, MSR1, GATA3, BLNK, IL13RA1, GTF3C1, ST6GAL1
Column: gutjnl-2020-321016supp002.xlsx-S2B_132_Genes_-_4_Subtypes-Unnamed_1; gutjnl-2020-321016supp002.xlsx-S2C_Gene_overlap_cohorts-Unnamed_1

Genes (131): DUSP6, CCL15, CASP10, CCL5, COL3A1, MCAM, ITK, RIPK2, CCL26, HLA-DPA1, IL15RA, CCR5, CXCL8, CTAG1B, LAMP2, MNX1, FCGR1A, PBK, C1QA, IL18R1, C1R, NFATC2, CTSS, CD274, CASP1, FCER1G, PDGFRB, POU2AF1, FN1, CCND3, ITGA2, CD164, IL18, CLEC4A, TLR2, TNFSF13B, TLR7, PTPRC, ARG1, DPP4, LCK, IL10RA, PDGFC, IL13RA1, PSMB10, CD53, IFIT1, BID, CXCR4, MAP4K2, DUSP4, CD55, IL2RB, IFI16, APOE, ITGA5, PVR, CXCL10, CCR7, C1S, C8G, S100A7, IFNAR1, CLU, CEACAM6, CFI, KIT, CEACAM1, MAP3K1, TLR4, CD46, CCL19, BLNK, CD63, ADA, PYCARD, VEGFC, C1QB, TREM1, PDCD1LG2, ALCAM, ST6GAL1, LIF, C4BPA, C9, LTK, LY96, THBD, TRAF6, IL6R, THBS1, STAT2, CYLD, GATA3, C8A, NOD2, CD58, MPPED1, TNFRSF11A, PPARG, TREM2, TNFRSF1A, NCF4, ISG15, NEFL, STAT4, ENTPD1, HSD11B1, GTF3C1, F12, PSMB9, CCRL2, LAG3, IL13RA2, ENG, MRC1, MSR1, IFIT2, PSMB8, FAS, TXNIP, C8B, TFEB, TLR3, ANXA1, CDK1, INPP5D, CCL13, SPP1, IL12A, TNFSF10
Column: gutjnl-2020-321016supp002.xlsx-S2C_Gene_overlap_cohorts-Unnamed_2

Genes (128): VEGFC, KIT, CTSS, THBS1, PDGFC, ENTPD1, TREM1, IL6R, CYLD, CCND3, CXCR4, INPP5D, CD63, TLR4, ITGA5, APOE, DUSP6, TNFSF10, LCK, ITK, THBD, PDCD1LG2, IFIT2, C4BPA, PPARG, TRAF6, S100A7, MPPED1, PDGFRB, CLEC4A, CCRL2, C1QA, IL13RA1, PBK, MAP4K2, PTPRC, IFNAR1, TLR2, IL18R1, BID, TNFRSF11A, C8B, CXCL10, CCL5, CD58, NEFL, CLU, PVR, DUSP4, HSD11B1, PSMB10, TNFSF13B, C8A, MRC1, FCER1G, CD46, IL18, CCL26, IFIT1, LAG3, DPP4, IL13RA2, HLA-DPA1, CCL13, COL3A1, FAS, C8G, ARG1, POU2AF1, MSR1, TLR7, CEACAM1, CD274, CXCL8, F12, PSMB9, C1R, PSMB8, PYCARD, CD53, ICAM4, ST6GAL1, CD55, BLNK, ITGA2, IL10RA, FN1, IL2RB, CFI, TREM2, ENG, RIPK2, GTF3C1, IFI16, CASP10, STAT2, ANXA1, MAP3K1, C1S, TNFRSF1A, CCR7, NOD2, MNX1, GATA3, TLR3, CCR5, MCAM, TFEB, CCL19, C1QB, C9, LTK, LY96, LIF, ISG15, IL15RA, NCF4, SPP1, LAMP2, ALCAM, CEACAM6, NFATC2, IL12A, CASP1, CD164, TXNIP, ADA, STAT4
Column: gutjnl-2020-321016supp002.xlsx-S2C_Gene_overlap_cohorts-Unnamed_3

Genes (13): CD27, MAGEC1, CDK1, LAG3, TNFRSF11B, TTK, PBK, CCND3, HSD11B1, DLL1, IL6R, KIT, CYLD
Column: gutjnl-2020-321016supp002.xlsx-S2D_SAM_Analysis_-_Grades-Unnamed_1

Genes (14): TREM1, TLR7, IL18, MYD88, AGER, TICAM1, TLR9, P2RX7, HMGB1, TLR4, IL1B, TLR3, HSPB1, CASP1
Column: gutjnl-2020-321016supp002.xlsx-S4A_DAMP_genes-Supplementary_Table_4A_-_Enrichment_of_14_DAMP_genes_in_the_MLP-1_subtype_with_significant_FDR_values_less_than_0_2

Genes (74): LAG3, ANXA1, DUSP6, TREM1, IL2RB, PSMB8, C1QA, CD53, CEACAM6, PDGFC, C1QB, CD58, FCGR1A, COL3A1, BLNK, MAP3K1, DUSP4, PPARG, PTPRC, KIT, CLEC4A, PSMB10, CXCL8, CCR5, LIF, SPP1, TLR4, ITGA5, TLR3, PDCD1LG2, TRAF6, IL18, CCL5, APOE, CFI, CD274, GATA3, PBK, PDGFRB, FN1, NCF4, IFIT2, DPP4, MCAM, CCRL2, ISG15, IL10RA, FAS, RIPK2, CXCR4, POU2AF1, CTAG1B, HLA-DPA1, IFI16, IFNAR1, CASP1, PYCARD, LCK, MSR1, CDK1, ADA, MAP4K2, CCR7, ENTPD1, PSMB9, TNFSF13B, TLR2, CTSS, LY96, THBS1, FCER1G, TLR7, CASP10, TREM2
Column: gutjnl-2020-321016supp002.xlsx-S4D_Gene_Card_Results_MLP-1-Supplementary_Table_4D_Gene_Card_results_for_74_SAM_determined_Immune_Genes_with_highest_expression_in_MLP-1

Genes (79): CD70, CYBB, TNFRSF9, BLK, PHEX, CD40, TNFSF4, CD68, CD28, CD8A, PADI4, MNDA, IL4, RALGPS2, ICOS, IRF8, CLEC5A, CD2, TNFSF15, IFIT3, IFIT2, MEGF9, KDM6B, B2M, TNFRSF8, TNFSF18, TNFSF8, BANK1, CD27, GPR15, PDCD1LG2, CD79A, MMP9, TNFRSF25, SELP, VSIR, HS3ST2, TNFSF10, FUCA1, ISG20, RSAD2, LGMN, CD58, CD79B, HSD17B11, LAIR1, EVI2B, CD40LG, CD226, GZMB, CD274, SLAMF1, LGALS9, LAG3, PRF1, TRANK1, IRF7, KLRF1, GZMA, NECTIN3, CD160, TNFSF14, AHR, IL32, IFIT1, IL5, BACH2, MX2, TNFSF9, GPNMB, CD244, MX1, IL3RA, TNFRSF18, SELL, ICOSLG, DDX4, CXCR3, FOXP3
Column: gutjnl-2020-321016supp002.xlsx-S5A_Rooney_MLP-1-Unnamed_1

Genes (20): IL1B, CXCL9, ARG1, TGFB1, IFNG, TGFB2, CSF1, IL6, CCL19, CCL26, CXCL5, CCL20, CXCL10, TNF, CXCL2, CCL8, CXCL13, CCL18, IL10, NOS2
Column: gutjnl-2020-321016supp002.xlsx-S5C_Macrophage_Genes-Unnamed_1

Paper: PMC8458094
